Gene lists read by software from the paper's tables and supplementary files (Rummagene). Names were converted to human gene symbols, whatever the organism studied; row order is not kept.

Genes (15): ATF3, CREB5, CT47A12, DOCK9, EXD3, G2E3, H4C7, MPRIP, NPHP1, PLCB1, SOCS4, TMEM250, TNFRSF14, UBR4, WBP2NL
Column: fgene-11-554502.nxml--Gene_symbol
Caption: as the optimized predictor for perineural invasion. The 26 key features were given in **Table 1**  The 26 key discriminative features between patients with perineural invasion and without perineural invasionAL590235.1RASSF8-AS1NPHP1TNFRSF14G2E3AC004543.1FO704657.1/SLC35E2BLINC02320EXD3TMEM250HIST1H4GMPRIPCT47A12WBP2NLCREB5AC114316.1/AC124854.1SOCS4AC016727.1/XPO1MT-TDDOCK9ATF3UBR4PLCB1

Paper: PMC7593847
